Paper: PMC6160104
Gene lists read by software from the paper's tables and supplementary files (Rummagene). Names were converted to human gene symbols, whatever the organism studied; row order is not kept.

Column: pone.0204669.s004.xlsx-CNVRs_gene_annotation-Unnamed_6
Caption: (31.1%) encompassed one or more genes, while 1,187 (68.9%) did not involve any gene (**S3 Table**)  List of VRP CNVRs and annotated genes as identified by the UMD3.1 assembly.(XLSX)  Click here for additional data file
Genes (410): ABCA13 ABCC8 ABCD2 ABTB2 ACAP3 ACER3 ACVR1B ADCY1 ADGRD1 ADGRL2 AGMO AK9 AKNA AKT1 AKT3 AMN1 ANKRD33 ANXA10 APRT ARFRP1 ARHGAP15 ARHGEF10 ARHGEF16 ARVCF ASB5 ATG101 ATL1 ATP2B2 AVPR1A BAIAP2L1 BCAN BCKDHB BCL2 BCR BIRC3 BRINP3 C18orf63 C1QL1 C1orf159 C4orf33 C8A C8B CA10 CABIN1 CACNA1D CACNA2D1 CADM2 CADPS2 CALCRL CALHM1 CALHM2 CALHM3 CCDC127 CCDC40 CCDC85C CCSER1 CD5L CDC42BPA CDC42SE1 CDH13 CDH18 CDH19 CDH2 CDH9 CDHR2 CDKAL1 CDT1 CELF4 CENPW CEP350 CERKL CERS6 CHMP2A CIITA CLASP1 CLASRP CLEC16A CNR1 CNTN1 COL11A1 COL14A1 COL27A1 COLEC11 COQ8A CPT1A CPTP CRLF2 CSMD3 CSTF3 CTNNA3 CTNND2 CTU2 CUTA CYBA CYFIP1 CYLC2 DALRD3 DCAF6 DCHS2 DCN DCP1B DCXR DDT DDX55 DENND1A DEPDC1 DGCR8 DIAPH3 DOCK1 DOP1A DPYD DUSP1 EEF1A2 EIF4A3 EPHA3 EPHA5 EPHA6 EPHA7 EPHB3 ERG ERGIC1 ERI2 ETFBKMT EXOC3L4 F13B FAM184A FASN FBXO8 FHIT FMNL3 FNDC11 FOXK1 FTMT GAA GABRG2 GAL GALNS GALNT13 GALNTL6 GASK1B GBP5 GHRL GIMAP8 GLB1L2 GMEB2 GML GNB1L GP1BB GPC5 GPHN GPR158 GRB14 GRIK2 GRK3 GRXCR1 GUCY1A2 HCRTR2 HFM1 HK2 HOXC4 HOXC5 HOXC6 HOXC8 IFIH1 IFT122 IKBKE IL17C IMMP2L IMPDH2 INO80 INTS11 IPO9 ITGB8 ITPK1 JARID2 KCND2 KCNQ2 KDM5A KDSR KHDRBS2 KIAA1671 KIF18B KLB KLHDC8A KLHL1 KLHL5 KRT75 KYNU L2HGDH LHFPL6 LIMK2 LMBR1 LPAR3 LRP5 LRRC14B LRRC45 LRRC49 LRRC7 LRRIQ1 LY6G6C LY6G6D LY6K LYZ MAD1L1 MARK3 MED15 MEGF6 MGAM MGAT4C MIER3 MLIP MLLT11 MMRN1 MPIG6B MS4A7 MTA1 MVD MZF1 NAPG NCAM2 NCOR2 NDUFAF3 NEDD4 NOL4 NOS2 NOVA1 NPTXR NR4A1 OLFM3 OR13C3 OR14C36 OR2A2 OR2AK2 OR5AS1 OR5D13 OR5D14 OR5J2 OR5M11 OR5M3 OR6C1 OR6P1 OR9A4 OSBP P4HTM PALLD PARD3 PARK7 PCDH15 PCDHGC5 PCLO PDCD11 PDCD6 PHC1 PHF1 PHIP PIEZO1 PIGL PKHD1 PKIG PKN1 PLCXD3 PPDPF PPIL2 PPP6R3 PRMT2 PRPF6 PRRC2B PSMB1 PSMF1 PTAR1 PTGER1 PTK6 PTPRG PTPRK PUM1 PUSL1 QRICH1 R3HDM1 RAB6B RAC3 RAD17 RAI1 RANBP17 RANBP3L RASSF5 RAVER2 RCC2 RELN RFX3 RFX7 RNASEH1 RNF166 ROBO1 RPL26L1 RPS6KC1 RPS7 RPTOR RSU1 RTN4R SACK1H SAMSN1 SARDH SCMH1 SCN3A SCN5A SCN9A SCNN1D SDHA SDHAF3 SDK1 SDSL SEC61A2 SEMA7A SGCD SHH SI SLC17A8 SLC25A32 SLC2A13 SLC4A4 SLC6A1 SLC71A2 SLC9C2 SLIT2 SMG6 SMURF1 SNAI3 SNTG1 SOX18 SPATA4 SPCS3 SPMIP6 SREBF1 SRMS STAT5B STMN3 STOML3 STXBP5 SUGCT SULT1E1 SV2C SVEP1 SYNDIG1 SYNE1 SYNGAP1 SYT4 TACR1 TADA2B TAFA1 TAMALIN TBC1D15 TBC1D30 TBC1D32 TBCK TCEA2 TCOF1 TECRL TEKT5 TENM4 TERB2 THEMIS TMEM130 TMEM171 TMEM74B TMPRSS15 TMTC3 TNFRSF6B TNKS TNN TOM1L2 TRAPPC9 TRIM28 TRIM40 TRIO TRMT2A TRRAP TSPAN14 TSPAN8 TXNL4B TXNRD2 UBE2M UBXN11 UNC13C UNC5D UTRN VARS2 VAV2 VAV3 VEGFC VPS13D VPS50 WDR17 WDR25 WDR6 WNT5A WWOX YBEY YPEL1 ZBTB9 ZC3H18 ZCCHC7 ZDHHC8 ZFPM1 ZFPM2 ZMIZ1 ZNF211 ZNF277 ZNF280A ZNF296 ZNF536
